Paper: PMC10880212
Source: Rummagene, which extracts columns of genes from supplementary tables. Genes are given as human symbols even where the study used another organism, and not in the table's order.

Column: 13040_2024_357_MOESM3_ESM.xlsx-Supplementary_Table_2-Unnamed_6
Genes (31): APP, BCL2L11, CCNA2, CCNB1, CCNB2, CDC20, CDC25C, CDC45, CDC6, CEP55, CHEK1, CKS1B, CLU, ESR1, FHL2, FKBP5, G6PD, MCM10, NDC80, NEK2, PDLIM7, PRKCD, PTP4A1, RBBP8, SEMA4C, TIAM1, TUBB, TUBB2A, TUBB4B, TUBB6, XRCC3

Column: 13040_2024_357_MOESM3_ESM.xlsx-Supplementary_Table_2-Unnamed_11
Genes (307): ABAT, ABCC2, ACAT2, ACOT13, ACTN1, AFG2B, AHNAK2, AIDA, AKR1C2, AKR1C3, ALDOC, AMD1, ANKRD28, ANXA1, ANXA2, APP, ARFGAP3, ARHGAP11A, ASB9, ASCL1, ASPM, ATXN3, AZI2, BAG2, BASP1, BCL2L11, BDH2, BLMH, BMERB1, BMP2K, BRCA1, BRCA2, BRIP1, BTAF1, BUB1, BUB1B, C1orf174, C5orf22, CAPN2, CASP8, CASP8AP2, CAV1, CBFB, CBX5, CCNA2, CCNB1, CCNB2, CCNE1, CCNE2, CCP110, CD44, CD8A, CDC20, CDC25C, CDC45, CDC6, CDC7, CDCA3, CDCA4, CDK1, CDK2, CDK5R1, CENPE, CENPF, CEP135, CEP170, CEP55, CEP72, CHEK1, CHORDC1, CHRM3, CKAP2, CKS1B, CKS2, CLTCL1, CORO1C, COTL1, CPOX, CRABP1, CRLF3, CSE1L, CTNNAL1, CTSD, CUL3, DDAH1, DENND1A, DERA, DLG5, DLGAP5, DNA2, DPYSL2, E2F8, EGR1, EHHADH, EIF5A2, ELAVL1, ENO2, EPHA4, ESPL1, EXO1, FADD, FANCI, FBXO11, FBXO5, FCHSD2, FDPS, FEM1C, FHL2, FOSL2, FOXE3, FSCN1, FSD1, G6PD, GABPB1, GALE, GCLM, GINS2, GLA, GLUL, GMNN, GNAI2, GNAT2, GREB1, HAUS6, HEATR3, HIF1A, HMGCS1, HMMR, HOMER1, HPS5, HSD17B12, HSP90B1, HSPA12A, HSPA4, HSPA5, HSPB8, HSPE1, IDI1, IL24, IL6ST, INSIG1, IRS1, ISCA1, JAK2, JPT1, KDM1A, KHDRBS3, KIF15, KIF18A, KIF2C, KLF11, KLHL21, KLK11, KPTN, KRAS, LACTB2, LBR, LGALS1, LGR4, LOXL2, LRP8, LRRC49, MAD2L1, MAPK6, MARK2, MCAM, MCM10, MDK, MELK, MIS12, MLH1, NAA16, NAA50, NAE1, NAMPT, NCAPG, NCAPG2, NCKAP1, NDC80, NEK2, NES, NPC2, NRBF2, NRP1, NUCB2, NUP107, NUP205, NUP54, NUP58, ORC1, PAPSS2, PBK, PDIA6, PDLIM7, PDZK1, PELI1, PFDN1, PIM1, PIMREG, PLK4, PMAIP1, PODXL, POLD3, POLE, POLE2, PPEF1, PPFIA1, PPFIBP2, PPM1E, PRDX4, PRMT3, PRNP, PRPS1, PRSS23, PSMG1, PSRC1, PTP4A1, PTTG1, RAB31, RACGAP1, RAD51AP1, RAI14, RAP1B, RAPGEFL1, RB1, RBBP8, RDX, REV1, REXO2, RMI1, RNASEH2A, RNF138, RNF8, RPIA, RPS6KA3, RRM1, RRM2, SEC23A, SEC24D, SEPTIN8, SFN, SFXN3, SGK1, SH3BP5, SHCBP1, SIAH2, SKP2, SLC16A1, SLC31A1, SLC7A11, SLC7A5, SLK, SMC6, SOAT1, SP3, SPAG5, SPC25, SPTBN1, STIL, SVIL, SYBU, TACC2, TACC3, TENT5A, TFRC, TIAM1, TIGAR, TIMP2, TMPO, TNPO1, TNS3, TOPBP1, TP63, TPD52L1, TPM1, TRAIP, TRAPPC11, TRIM2, TRIM36, TRIM5, TRIP13, TSC22D2, TSEN2, TST, TTF2, TTK, TUBA1A, TUBB2A, TUBB3, TUBB4B, TUBB6, TXNRD1, TYMS, UBA2, UBE2D1, UBE2E3, UBL3, UGDH, USP1, USP12, VDAC1, XPOT, XRCC3, YES1, ZDHHC17, ZFP36L2, ZWINT

Column: 13040_2024_357_MOESM3_ESM.xlsx-Supplementary_Table_2-Unnamed_16
Genes (1351): A2M, AADAT, AAMDC, ABCE1, ABRAXAS1, ABTB2, ABTB3, ACAT2, ACD, ACKR3, ACO1, ACP6, ACTA2, ACTBL2, ACY1, ADAT2, ADCY1, ADPRS, AFAP1, AFAP1L2, AFG2A, AGA, AGMAT, AGTPBP1, AHR, AIFM1, AKAP1, AKAP13, AKAP5, ALDH9A1, ALDOC, ALG2, ALKBH8, ALOX5, ALS2, ALS2CL, AMER1, AMOTL2, AMPH, ANAPC1, ANAPC15, ANAPC4, ANAPC7, ANKRD1, ANKRD12, ANKRD36B, ANXA1, ANXA2, ANXA3, ANXA4, AP1S2, AP1S3, AP3B2, APLP1, APP, APPL2, ARFGAP3, ARG2, ARHGAP11A, ARHGAP11B, ARHGAP19, ARHGAP21, ARHGAP26, ARHGAP29, ARHGAP42, ARHGDIB, ARHGEF28, ARMC6, ARMCX3, ARVCF, ASNS, ASPH, ASPM, ATAD3A, ATAD3B, ATG2A, ATG4A, ATIC, ATP1B1, ATP6V0A4, ATP6V1C2, ATP6V1D, ATP6V1E1, ATR, ATXN1, AUNIP, B4GALT1, BAIAP2L1, BASP1, BAX, BBC3, BBLN, BBS1, BBS12, BBS7, BCL10, BCL2L1, BCL2L11, BCL6, BDH1, BEND3, BFSP1, BIRC2, BLMH, BLNK, BMAL1, BMP2K, BORA, BORCS6, BORCS7, BRCA1, BRCA2, BRCC3, BRIP1, BST2, BTF3L4, BUB1, BUB1B, BYSL, C17orf75, C1QTNF3, C4orf33, C5orf34, C6orf132, C6orf141, C9orf43, CA11, CAB39L, CABLES1, CADPS2, CALCOCO1, CALD1, CALM3, CAMKMT, CAP2, CAPN2, CAPZA1, CARM1, CASK, CASP7, CASP8AP2, CAST, CBFA2T3, CBLB, CBR3, CBS, CBX5, CC2D2A, CCDC138, CCDC15, CCDC174, CCDC18, CCDC69, CCDC74A, CCDC83, CCDC85C, CCDC92, CCL22, CCN1, CCN2, CCNA2, CCNB1, CCNB2, CCNE2, CCNG1, CCP110, CCSER2, CCT3, CCT5, CCT6A, CD36, CD44, CD55, CD59, CDC123, CDC14A, CDC20, CDC23, CDC25A, CDC25B, CDC25C, CDC27, CDC42BPA, CDC42BPG, CDC42EP3, CDC45, CDC6, CDC7, CDCA3, CDCA4, CDCA7, CDCA7L, CDK1, CDK2, CDK4, CDK5, CDK5RAP2, CDKL5, CDKN1A, CDKN1B, CDKN2C, CDKN2D, CDKN3, CDT1, CEBPD, CENPE, CENPF, CEP152, CEP170B, CEP43, CEP55, CEP57, CEP76, CEP78, CEP85L, CEP97, CGNL1, CHCHD6, CHEK1, CHEK2, CHMP1B, CHMP3, CHN1, CHRAC1, CHST15, CHTF18, CIAO2A, CILK1, CIP2A, CKAP2, CKS1B, CKS2, CLCF1, CLIP2, CLN3, CLN5, CLTB, CLTCL1, CLU, CLUH, CNKSR3, CNST, CNTRL, CNTROB, COA7, COASY, COBLL1, COG7, COL12A1, COL5A1, COLQ, COMMD10, COTL1, CPAP, CPEB2, CPT1A, CREB3L2, CREB3L4, CRIP2, CSE1L, CST3, CSTB, CSTF2, CTDSP1, CTH, CTPS2, CTSK, CTSL, CTSO, CXXC5, CYFIP2, CYP1A1, CYTH1, CYTH2, CYTH3, DAAM1, DAB2, DAPK2, DAPP1, DAZAP1, DBF4B, DCAF15, DCAF6, DCK, DCLK1, DCLRE1B, DCLRE1C, DCPH1, DCTPP1, DCXR, DDAH1, DDX11, DDX39A, DEDD, DENND1B, DENND2C, DENND4A, DENND5A, DEPDC1, DEPDC1B, DEPTOR, DESI1, DHFR, DHRS7B, DHX58, DIAPH2, DIAPH3, DLGAP5, DLL1, DMC1, DMXL2, DNA2, DNAAF11, DNAJA4, DNAJB11, DNAJB2, DNAJB4, DNAJC10, DNAJC22, DNAJC3, DNAJC6, DNAJC7, DNALI1, DOCK4, DOCK5, DPH2, DRC3, DSCC1, DSN1, DTNA, DTX3L, DTYMK, DUSP1, DUSP10, DUSP16, DUSP3, DUSP4, DUSP6, DUT, DYNC1I1, E2F8, EEF1AKMT2, EEIG1, EFNA1, EFNB1, EFNB2, EFR3A, EFR3B, EFS, EGFR, EGR1, EHD1, EIF2B5, EIF5A2, EIF5AL1, ELP5, ELP6, EML2, EML3, ENC1, ENO2, ENOSF1, ENSA, EPB41L1, EPB41L5, EPHA2, EPHA4, EPN3, ERAP2, ERBB2, ERBB4, ERCC6L, ERLEC1, ERLIN1, ERO1A, ERRFI1, ESCO2, ESPL1, ESR1, ETHE1, ETNK2, EVL, EWSR1, EXO1, EXOC8, EXOG, EXPH5, EYA2, F8, FAAP24, FAM107B, FAM110B, FAM111B, FAM171B, FAM194C, FAM20C, FAM43A, FAM53B, FAM89B, FANCA, FANCB, FANCC, FANCG, FANCI, FANCM, FARSB, FAS, FBXO27, FBXO30, FBXO32, FBXO5, FBXO9, FCHSD2, FERMT1, FGD1, FGD6, FGFR2, FHL2, FHOD1, FIGNL1, FKBP2, FKBP4, FKBP9, FLNA, FLT1, FMNL2, FMNL3, FNBP1, FNIP1, FOSL2, FOXO1, FOXO3, FRMD8, FSCN1, FTL, FUCA1, FYN, GAB2, GABARAP, GABARAPL2, GABPB2, GADD45G, GALE, GALM, GAREM1, GAS2L3, GBE1, GCH1, GCLC, GCLM, GDI1, GEN1, GFPT2, GFRA1, GFUS, GGCT, GINS2, GIT1, GJB7, GLA, GLB1, GLRX, GLUL, GMNN, GMPS, GNB4, GNG10, GNL3L, GNPTG, GNS, GPC1, GPI, GPRC5A, GPSM1, GREB1, GREB1L, GSN, GSR, GSTT1, GTPBP2, GTSE1, GYG2, H2BC9, HACD3, HACL2, HAGH, HARS1, HASPIN, HAUS1, HAUS5, HAUS7, HAUS8, HDAC8, HEATR1, HEATR5A, HERC1, HERC3, HERC6, HES6, HEXA, HEXB, HIP1, HK1, HMGCL, HMGCS1, HMMR, HNRNPH1, HNRNPL, HOXB7, HOXC10, HOXC6, HPCAL1, HPRT1, HROB, HS1BP3, HSD17B12, HSH2D, HSPA12A, HSPA14, HSPA2, HSPA5, HSPA8, HSPB1, HSPB8, HYOU1, ICAM4, ID1, ID3, IDH1, IDI1, IER2, IER5, IFFO2, IFI35, IFIH1, IFIT1, IFIT3, IFIT5, IFITM1, IFITM2, IFITM3, IFNAR1, IFRD1, IFT122, IFT172, IGF1R, IGSF5, IL18, IL1B, IL1RAP, IL20RA, IL32, IL4R, IL6R, IL6ST, IMPA1, INAVA, INKA2, INPP1, INPP4A, INPP4B, INPP5J, INSIG1, IPO11, IPO8, IPO9, IQCN, IQGAP3, IRAK1BP1, IRF3, IRF9, IRS1, IRS2, ISG20, ISOC2, ITFG1, ITGB3, ITGB8, ITPKB, ITPR1, ITPRID2, JAK1, JUP, KANK2, KAZALD1, KBTBD6, KBTBD7, KCTD11, KCTD13, KCTD21, KCTD3, KCTD5, KDM1A, KDM3A, KHDRBS3, KHK, KIAA1191, KIF15, KIF18A, KIF18B, KIF1A, KIF24, KIF2A, KIF2C, KIF3C, KIF5C, KLHDC4, KLHL12, KLHL21, KLHL24, KLHL28, KLHL5, KLHL7, KNL1, KNSTRN, KNTC1, KRT16, KRT80, KYAT3, LAMC2, LAP3, LATS2, LFNG, LGALS1, LGALSL, LGMN, LIFR, LIMA1, LIMK2, LIPH, LMNB1, LMNB2, LMO3, LMO7, LNX2, LOXL2, LPP, LRP1B, LRPAP1, LRRC32, LRRC40, LRRC45, LRRC49, LRRC61, LSS, LTA4H, LURAP1L, LYN, LYPD6B, LYSMD2, LYST, LZTS2, MAD2L1, MAEA, MAF, MAGI3, MAGOHB, MAK, MANF, MAP1A, MAP1LC3B, MAP2, MAP2K5, MAP2K6, MAP3K4, MAP3K6, MAP4K4, MAP4K5, MAPK13, MAPK3, MAPK8, MAPK8IP1, MAPRE2, MAPRE3, MCAM, MCC, MCCC2, MCL1, MCM10, MCM8, MCMBP, MDM2, MELK, METTL13, METTL6, MFHAS1, MID1IP1, MIDN, MINDY3, MIS18A, MIS18BP1, MKKS, MKNK1, MKS1, MLF1, MLH1, MLKL, MLLT11, MME, MMS19, MND1, MOB1B, MOB3C, MORC3, MOV10, MPHOSPH9, MSH5, MTARC1, MTBP, MTCL1, MTHFR, MTMR4, MTMR9, MUC20, MVB12A, MVD, MVP, MX1, MYH14, MYH9, MYL12A, MYO10, MYO19, MYO1B, MYO1D, MYO1E, MYPN, NAA15, NAA16, NAB1, NACC1, NAGK, NAMPT, NAP1L2, NBEA, NBEAL2, NCAPD2, NCAPD3, NCAPG, NCAPG2, NCAPH2, NCF2, NCKAP5, NCSTN, NDC80, NDE1, NDRG1, NECTIN4, NEDD1, NEDD9, NEK2, NEK3, NEK8, NEK9, NFATC2IP, NFKB2, NFKBIE, NFKBIZ, NGFR, NGLY1, NHLRC2, NHSL1, NIBAN1, NIBAN2, NIF3L1, NIM1K, NIN, NKX3-1, NMD3, NMI, NOG, NOP9, NOTCH1, NPC2, NPL, NR2C2AP, NR4A1, NRP1, NSMCE4A, NSMF, NT5DC3, NT5E, NUAK2, NUB1, NUCB1, NUCB2, NUDT3, NUF2, NUFIP1, NUP107, NUP133, NUP155, NUP188, NUP205, NUP35, NUP37, NUP54, NUP85, NUP93, NXF1, OARD1, OGFOD1, OPTN, ORC1, OSBPL1A, OSGIN1, OSTM1, OXCT1, P2RY6, P4HA1, P4HA2, P4HB, PACSIN3, PAG1, PAK1, PAK6, PALB2, PALLD, PALMD, PAPSS2, PARP14, PARP16, PARP9, PASK, PAX5, PBK, PCK2, PCNT, PCYT2, PDAP1, PDCL3, PDGFA, PDIA4, PDLIM3, PDLIM5, PDZD8, PDZK1, PELI1, PELI3, PEPD, PER1, PFAS, PFKFB2, PFKM, PFKP, PGAM1, PGAM4, PGBD5, PGD, PGM3, PHACTR2, PHACTR4, PHB1, PHF21A, PHKA2, PHLDA3, PHLDB2, PHYH, PIF1, PIK3C2B, PIK3R1, PIM1, PIM3, PIMREG, PINK1, PIP4K2C, PKN3, PLA2G15, PLA2G4C, PLAAT4, PLBD2, PLCD3, PLCH1, PLD1, PLEKHA2, PLEKHA4, PLEKHG2, PLEKHO1, PLIN3, PLK2, PLK3, PLK4, PLOD2, PLS1, PLXDC2, PMAIP1, PMF1, PMM2, PNPLA2, PNPLA4, POC1A, PODXL, POLD3, POLE, POLE2, PPFIA1, PPFIA3, PPIL3, PPM1D, PPP1R3C, PPP2CB, PPP2R3B, PPP2R5B, PPP2R5D, PPP5C, PRAME, PRKAG1, PRKCA, PRKD1, PRKDC, PRNP, PRPF31, PRSS22, PRSS23, PRUNE2, PSAP, PSAT1, PSD3, PSEN1, PSMA2, PSMB2, PSMB9, PSMC3, PSMD14, PSMD5, PSME2, PSMG2, PSRC1, PSTPIP2, PTCD2, PTGR1, PTGR3, PTPA, PTPN12, PTPN21, PTPRE, PTTG1, PYGB, QNG1, QTRT1, QTRT2, RAB11FIP1, RAB13, RAB1B, RAB24, RAB27A, RAB30, RAB31, RAB32, RAB34, RAB43, RAB5B, RAB8A, RABGGTB, RACGAP1, RAD51AP1, RAD51B, RAD51C, RAD54B, RAI2, RANBP10, RAP2A, RAP2B, RAPGEF1, RAPGEF2, RAPGEFL1, RASA3, RASEF, RASSF3, RB1CC1, RBFA, RBM43, RCAN1, RCAN3, RCCD1, RELA, RELB, RFESD, RFTN1, RFWD3, RGS10, RGS16, RGS2, RGS3, RHBDF2, RHNO1, RIBC2, RIC8A, RIGI, RIN2, RIPK2, RIPK4, RMI1, RMI2, RNASEH2A, RNF103, RNF122, RNF138, RNF19A, RNF26, RNF41, ROPN1L, RPE, RPIA, RPS6KA2, RRAGB, RRAGC, RRAGD, RRAS, RRBP1, RRM1, RRM2, RRM2B, RSAD2, RSPH3, RTEL1, RTKN, RUNX1, S100A6, S100P, SACK1B, SACK1D, SAE1, SAMD4A, SAMD9, SAMHD1, SASS6, SAT1, SAV1, SAXO6, SCIN, SCNN1B, SCNN1G, SCOC, SCPEP1, SDC2, SDC4, SDCBP, SEC14L2, SEMA3B, SEMA4C, SEMA7A, SENP1, SEPHS1, SERPINB9, SERPINH1, SERTAD1, SERTAD4, SESN1, SESN2, SESTD1, SFN, SGO1, SGSM2, SH2D4A, SH3BP1, SH3BP4, SH3PXD2B, SHC4, SHCBP1, SHMT1, SHPK, SIK1, SIK3, SIPA1L2, SIRAL1, SIRT2, SIX1, SKA1, SKA2, SKA3, SKAP2, SKP2, SLC15A3, SLC16A1, SLC16A14, SLC16A3, SLC16A6, SLC16A9, SLC19A1, SLC25A1, SLC25A15, SLC25A21, SLC25A32, SLC45A4, SLC50A1, SLC7A11, SLC9A8, SLF1, SLFN5, SLK, SMAD1, SMARCAL1, SMOX, SMYD5, SNCAIP, SNRK, SNX29, SOAT1, SOD2, SORBS1, SORD, SOWAHB, SOX4, SOX9, SP110, SPAG1, SPAG5, SPAG9, SPART, SPAST, SPATA6, SPC24, SPC25, SPDEF, SPDYC, SPHK1, SPIRE1, SPR, SPSB1, SPTAN1, SPTBN1, SPTBN2, SQSTM1, SREK1IP1, SRGAP3, SRXN1, ST3GAL3, STAC3, STAM2, STAT1, STAT3, STAT4, STIL, STK40, STOML1, STON2, STRIP2, STX11, STXBP1, SULF2, SUV39H1, SUV39H2, SYK, SYNM, SYNPO2, SYTL4, SYTL5, TAB3, TACC3, TANC1, TANGO6, TAX1BP1, TAX1BP3, TBC1D30, TBC1D31, TBCD, TBX3, TCEANC2, TCF19, TCF3, TCHH, TCP1, TDRKH, TEC, TECPR2, TEDC1, TELO2, TEP1, TES, TFB2M, TFPI2, TGFBRAP1, THAP11, THOP1, THYN1, TIAM2, TICRR, TIGAR, TIMCC, TIMP2, TINF2, TK1, TKFC, TKT, TLCD5, TLK1, TM7SF2, TMEM150A, TMEM256, TMEM41B, TMEM53, TMOD2, TMPO, TMSB4X, TNF, TNFAIP1, TNFAIP3, TNFRSF21, TNFRSF9, TNIK, TNIP1, TOLLIP, TOM1, TOM1L2, TOMM34, TOMM40, TOMM70, TOPBP1, TP53I3, TP53INP1, TP63, TPD52, TRAF3, TRAF4, TRAF5, TRAIP, TRAPPC13, TRAPPC6A, TRAPPC9, TRIM16, TRIM21, TRIM3, TRIM38, TRIM45, TRIM55, TRIM59, TRIM6, TRIO, TRIP13, TROAP, TSC22D2, TSC22D3, TSEN15, TSEN2, TSEN54, TSPYL2, TSR2, TTC27, TTC39A, TTC39C, TTF2, TTI1, TTK, TUBA1A, TUBA4A, TUBB, TUBB2A, TUBD1, TUBG1, TUBGCP2, TUFT1, TXK, TXN2, TXNRD1, TYMS, TYRO3, TYW3, UBA5, UBA7, UBASH3B, UBD, UBE2C, UBE2D1, UBE2D4, UBE2E1, UBE2L6, UBE2S, UBE2T, UBL4A, UBLCP1, UBQLN4, UCHL5, UCK2, ULK2, UNC13B, UNC5B, UPP1, UROS, USP1, USP10, USP13, USP18, USP20, USP21, USP31, USP43, USP46, USP5, UVRAG, VAT1, VAV3, VEGFA, VLDLR, VPS35L, VPS39, VPS41, VPS52, VWA5A, WARS1, WASF1, WBP2, WDCP, WDR19, WDR4, WDR44, WDR45, WDR47, WDR54, WDR62, WEE1, WSB1, XAF1, XPO1, XPO4, XRCC2, XRCC3, XRRA1, YPEL5, ZBTB14, ZBTB21, ZBTB24, ZBTB43, ZBTB9, ZC3H12C, ZCCHC12, ZFAND5, ZFAND6, ZGRF1, ZNF114, ZNF235, ZNF280A, ZNF331, ZNF333, ZNF385B, ZNF544, ZNF566, ZNF584, ZNF618, ZNF641, ZNF695, ZNF724, ZNF776, ZNHIT6, ZRANB3, ZSWIM4, ZSWIM8, ZWILCH, ZWINT, ZYG11A, ZYX

Column: 13040_2024_357_MOESM3_ESM.xlsx-Supplementary_Table_2-Unnamed_21
Genes (612): ABCE1, ABTB2, ACAT2, ACTA2, ACTR3, ADD3, ADK, AFAP1L2, AFG2A, AHR, AIF1L, AIFM1, AKAP1, AKAP5, ALDH9A1, ALDOC, AMER1, AMOTL2, ANAPC15, ANAPC4, ANAPC5, ANKMY2, ANKRD1, ANKRD36B, AP3B1, APPL1, ARC, ARHGAP11A, ARHGAP11B, ARHGAP19, ARMC1, ARMC6, ARVCF, ASNS, ASPM, ASRGL1, ATG4C, ATG5, AUNIP, BASP1, BCAT1, BDH1, BLMH, BMPR1A, BORA, BRCA1, BRCA2, BRCC3, BRIP1, BST2, BTF3L4, BUB1, BUB1B, C4orf33, C5orf34, C6orf141, CAB39L, CABLES1, CALCOCO1, CAMKMT, CAP2, CARM1, CASP2, CASP6, CBX5, CC2D2A, CCDC138, CCDC14, CCDC18, CCDC85C, CCN2, CCNA2, CCNB1, CCNB2, CCNE2, CCP110, CCT5, CD14, CDC123, CDC23, CDC25A, CDC25C, CDC45, CDC6, CDC7, CDCA3, CDCA4, CDK1, CDK2, CDK5, CDK5RAP2, CDKL5, CDKN1A, CDKN2C, CDKN2D, CDT1, CENPE, CENPF, CEP128, CEP152, CEP192, CEP43, CEP55, CEP57, CEP78, CEP83, CEP97, CHEK1, CHML, CIP2A, CISD1, CKAP2, CLU, CMBL, CNTRL, CNTROB, COA7, COL12A1, COMMD3-BMI1, COTL1, CPAP, CPM, CPT1A, CREB3L4, CRIP2, CSE1L, CSRNP1, CST3, CSTF2, CSTF2T, CTDSP1, CTNNAL1, CTPS2, CTSL, CYP1A1, DBF4B, DCLRE1B, DCLRE1C, DCPH1, DCTPP1, DDX11, DDX39A, DEPDC1, DEPDC1B, DEPTOR, DHFR, DIAPH3, DLGAP5, DNA2, DNAJC6, DSCC1, DSN1, DTYMK, DUSP10, DUSP2, DUT, DYNC2H1, EEF1AKMT2, EFHC1, EGR1, EHD1, EIF1AX, EIF5A2, ELAVL1, EML2, EML3, EPHA2, EPHA4, EPN3, EPS8, ERBB4, ERLIN1, ERRFI1, ESCO2, ESPL1, ESR1, ETAA1, EVL, EXO1, EXPH5, F8, FAAP24, FAM111B, FAM43A, FANCA, FANCB, FANCC, FANCG, FANCI, FANCL, FANCM, FARSB, FAXC, FBXO5, FCHSD2, FERMT1, FHOD1, FIGNL1, FKBP5, FLNA, FOXO1, FSCN1, FST, FTL, FYN, GABPB2, GADD45G, GDI1, GDI2, GFRA1, GGCT, GINS2, GJB7, GK5, GKAP1, GLUD2, GMNN, GMPS, GNB4, GPD1, GPD1L, GREB1, GREB1L, GSN, GTPBP2, GTSE1, H2BC9, HACD3, HACL2, HASPIN, HAUS1, HAUS2, HAUS5, HDAC8, HEATR1, HES6, HMGCS1, HMMR, HOXB7, HPRT1, HROB, HSPA14, HSPA1B, HSPA2, HSPA5, HYCC1, ICAM4, ID2, IER2, IFITM1, INKA2, INPP4B, INPP5J, INTS7, IPO11, IPO9, IQGAP3, IRS1, IRS2, ITGB1BP1, ITPKB, ITPR1, ITPRID2, JAK1, KBTBD6, KBTBD7, KCTD13, KCTD21, KCTD3, KDM1A, KHDRBS3, KIAA0586, KIF15, KIF18A, KIF18B, KIF1A, KIF24, KIF2A, KIF2C, KIFBP, KLHL21, KLHL24, KLHL28, KLHL5, KNL1, KNSTRN, KNTC1, KRIT1, KYAT3, LATS2, LBR, LDAH, LGALSL, LGMN, LMNB1, LMNB2, LMO3, LRP1B, LRRC40, LRRC45, MAD2L1, MAEA, MAGI3, MAGOHB, MAK, MANF, MAP1A, MAP1LC3B, MAP2, MAP3K1, MAP3K4, MAPK13, MAPRE2, MBD5, MCAM, MCCC2, MCM10, MCM8, MCMBP, MELK, MEOX2, MID1, MIDN, MIS18A, MIS18BP1, MKS1, MLH1, MLKL, MME, MND1, MPHOSPH9, MTBP, MTFR2, MX1, MYO19, MYO1E, NAA16, NAA25, NAE1, NAP1L2, NCAPD2, NCAPD3, NCAPG, NCAPG2, NCKAP5, NDC80, NECAB1, NEDD1, NEDD9, NEK2, NFKB2, NFKBIB, NFKBIE, NFKBIZ, NGFR, NHSL1, NIF3L1, NMD3, NOG, NOTCH1, NPC2, NR4A1, NSMCE4A, NUDT5, NUF2, NUP107, NUP155, NUP210, NUP37, NUP85, NUP93, NXF1, ORC1, OSGEP, OSGIN1, OXCT1, P2RY6, P4HA2, PAK1, PARP16, PASK, PBK, PBX3, PCMT1, PCNT, PDZD8, PDZK1, PEPD, PEX3, PFAS, PFKFB2, PHACTR4, PHKA2, PHLDA3, PHLDB2, PHLDB3, PHYH, PI4K2B, PIK3R1, PIM1, PIMREG, PKN3, PKP2, PLCB4, PLCH1, PLEKHA4, PLEKHA7, PLK2, PLK3, PLK4, PLXDC2, PMAIP1, PNPLA2, POC1A, POLD3, POLE, POLE2, PPIA, PPIL3, PPM1D, PPP2R5B, PPP3CA, PPP6R3, PRAME, PRKDC, PRNP, PSAT1, PSMD5, PSMG1, PSRC1, PTGES3, RAB30, RAB32, RAB8A, RACGAP1, RAD51AP1, RAD51B, RAD54B, RALGPS2, RAP1GDS1, RAP2B, RAPGEFL1, RASA3, RBBP8, RCAN3, RELB, RFWD3, RGS2, RIBC2, RIPK4, RMI1, RNASEH2A, RNF138, ROCK1, RRM1, RRM2, SACK1B, SAE1, SAMD4A, SASH1, SASS6, SAT1, SAV1, SAXO6, SCIN, SENP1, SERPINE1, SERTAD1, SESN2, SFI1, SGO1, SH3BGRL2, SH3BP4, SHCBP1, SHMT1, SHPK, SIK1, SIRT1, SKA1, SKA2, SKA3, SKP2, SLC19A1, SLC25A15, SLC25A21, SLC25A40, SLF1, SMARCAL1, SNX24, SNX7, SORBS1, SORD, SOX9, SPAG5, SPART, SPC24, SPC25, SPIN4, SPTBN2, SQSTM1, SREK1IP1, SRXN1, SSX2IP, STAT3, STIL, STX11, SUV39H1, SUV39H2, SYNPO2, SYTL4, SYTL5, TACC3, TBC1D30, TBC1D32, TBCD, TELO2, TES, TEX14, TEX19, TFPI2, THOP1, THYN1, TIAM2, TICRR, TINF2, TK1, TMEM150A, TMPO, TNFAIP3, TNFRSF21, TNFRSF9, TOM1, TOM1L1, TOMM22, TOMM34, TOPBP1, TP53INP1, TP63, TPD52, TPM3, TRADD, TRAF4, TRAF5, TRAPPC13, TRAPPC2, TRIM38, TRIM45, TRIM59, TRIM67, TRIM69, TRIP13, TROAP, TSEN15, TSEN2, TSPYL2, TSTD2, TTF2, TTK, TUBA4A, TUBB, TUBB2A, TUBG1, TUBGCP3, TUBGCP4, TUBGCP5, TUFT1, TYMS, TYRO3, UBA5, UBE2D3, UBE2T, UCHL5, UGP2, UMPS, UPP1, USP1, USP10, USP13, USP46, UTRN, VAT1, VAV3, VBP1, VGF, VPS35L, VPS36, VWA5A, WBP2, WDR4, WDR45, WDR47, WDR62, WEE1, XPO1, XPO4, XRCC2, YPEL5, ZBTB14, ZBTB21, ZBTB24, ZFP14, ZGRF1, ZNF566, ZNF618, ZNF695, ZNF724, ZNF77, ZNHIT6, ZRANB3, ZWILCH, ZWINT, ZYX

Column: 13040_2024_357_MOESM3_ESM.xlsx-Supplementary_Table_6-Unnamed_2
Genes (175): ABCA1, ABLIM3, ADI1, AGR2, AKR1C3, ALAD, ALDH4A1, ALDH6A1, ANGPTL4, ANKRD33B, ANKRD35, ANXA1, APP, ASNS, ATAD3A, AVIL, BCL2L1, BCL6, BLNK, BMF, C1orf115, C6orf132, CALCOCO1, CAPS, CARD14, CAST, CCDC28A, CDC25A, CDC42EP2, CDKL1, CDV3, CEP112, CEP41, CGN, CLIP4, CMYA5, CNKSR1, COBLL1, COMMD1, CORO1C, CRADD, CYFIP2, DAB2, DCTPP1, DGKD, DLC1, DOK1, DPH2, DPYD, DTX3L, DUS1L, EFHD1, EIF5A2, ENTR1, ERBB3, ERBB4, F12, FAM110C, FAM111B, FARSA, FBLIM1, FBXO32, FBXO8, FBXW9, FKBP4, FKBP5, GABARAPL1, GFUS, GHR, GINS2, GKAP1, GREB1, GYG2, HDAC7, HEATR5A, HES1, HES6, HPRT1, HSPB8, ID4, IFT140, INPP5K, IPO9, IRF9, JAK2, KCTD13, LARP6, LIMA1, LIMCH1, LMO7, LRRC56, MAGED1, MAPK8IP3, MB, MDK, MDM2, MECR, METTL1, METTL21A, MOV10, MSRA, MST1, MYO6, NAIP, NEBL, NHSL3, NLN, OFD1, OPTN, PALMD, PAQR4, PARD3B, PARP14, PARP9, PDZRN3, PHLDB3, PIK3R3, PINK1, PKD1L2, PLEKHH2, PLK2, PMM2, PPAT, PPM1J, PRKD1, PTGER4, PTK6, PTP4A3, PUS7, PYCR3, RAB15, RAB3D, RAP1GAP, RAPGEF2, REPS2, RFLNB, RFWD3, RHBDF1, RIBC2, RIPK4, RMI1, RNASEH2A, RNF43, S100P, SALL2, SASH1, SCRN2, SGCG, SH3BGRL2, SH3BP4, SHMT2, SORD, TBC1D2, TBX3, TESK2, TGIF1, THBS3, THOP1, TIAM1, TP53INP1, TRAFD1, TRIM67, TRIP13, TSC22D4, TTC38, TTLL12, TUBA4A, TUBB2A, TUBB6, TYMS, UBL3, UTRN, VIM, WDR4, ZNF678

Column: 13040_2024_357_MOESM3_ESM.xlsx-Supplementary_Table_6-Unnamed_6
Genes (20): APP, ASPM, BCL2L11, CCNB1, CCNB2, CDC20, CEP55, EFHD1, ESR1, FKBP5, MB, NDC80, NEK2, PTTG1, RAI14, SGCG, TIAM1, TUBB2A, TUBB6, UBE2S

Column: 13040_2024_357_MOESM3_ESM.xlsx-Supplementary_Table_6-Unnamed_10
Genes (110): ABAT, ACOT13, AGTPBP1, AKR1C3, ALDOC, ANXA1, ANXA2, APP, ASPM, AZI2, BAG2, BCL2L11, BDH2, BRIP1, BUB1B, CBX5, CCNB1, CCNB2, CCNE2, CDC20, CDCA4, CDK1, CDK2, CDKN3, CENPF, CEP55, CKAP2, CORO1C, CTNNAL1, DDAH1, DLGAP5, DNA2, DPYSL2, E2F8, EIF5A2, ELAVL1, ENO2, ESPL1, FADD, GALE, GCLM, GINS2, GPSM2, GREB1, HMMR, HOMER1, HSPB8, IL6R, ISCA1, JAK2, JPT1, KIF2C, KLF11, LACTB2, MAD2L1, MATCAP2, MDK, MELK, NAMPT, NCAPG, NDC80, NEK2, NMRK1, NRBF2, NTAN1, NUP205, PBK, PFDN1, PGM5, PIM1, PIMREG, POLE, POLE2, PPP4R3B, PSRC1, PTTG1, RACGAP1, RAD51AP1, RAD54B, RAI14, RDX, REXO2, RMI1, RNASEH2A, RPS6KA3, RRM2, SACS, SEPTIN8, SFN, SH3BP5, SHCBP1, SPAG5, SPTBN1, STIL, TACC3, TIAM1, TRIP13, TST, TUBB2A, TUBB6, TYMS, UBA2, UBE2E3, UBL3, USP12, VCPKMT, WIPF1, ZFAND6, ZNF146, ZWINT

Column: 13040_2024_357_MOESM3_ESM.xlsx-Supplementary_Table_6-Unnamed_14
Genes (382): ABRAXAS1, ACKR3, ACO1, ACSS2, ADPRS, ADSS1, AGTPBP1, ALDH9A1, ALDOC, ALS2, AMOTL2, ANKRD36B, ANXA1, ANXA2, AOX1, APP, ARG2, ARHGEF28, ASNS, ASPM, ATAD3A, ATAD3B, AUNIP, BAX, BBS7, BCL2L1, BCL2L11, BCL6, BLNK, BORCS7, BRIP1, BTF3L4, BUB1B, C6orf132, C9orf152, CALCOCO1, CASK, CAST, CBS, CBX5, CC2D2A, CCDC69, CCDC85C, CCDC92, CCNB1, CCNB2, CCNE2, CCNG1, CCSER2, CDC20, CDC25A, CDC25B, CDCA4, CDK1, CDK2, CDKN2C, CDKN3, CENPF, CEP170B, CEP43, CEP55, CHMP1B, CHTF18, CKAP2, COBLL1, CPM, CREG1, CRIP2, CSRNP2, CTH, CTSL, CXXC4, CYFIP2, CYTH2, DAB2, DAPK2, DAPP1, DAZAP1, DCLRE1C, DCTPP1, DDAH1, DDX11, DENND2C, DENND4A, DENND5A, DGKD, DHFR, DLGAP5, DNA2, DNAJB2, DNAJC7, DPH2, DPH3, DRC3, DTX3L, DTYMK, DUSP1, E2F8, EEIG1, EFNA1, EIF5A2, ELMOD3, EML2, ENC1, ENO2, ENPP5, ENSA, EPN3, ERBB4, ESPL1, ESR1, EVL, EWSR1, EXPH5, F8, FAM110C, FAM111B, FAM43A, FANCG, FBXO32, FIGNL1, FKBP4, FMNL2, FMNL3, FRMD4A, FRMD8, FTL, GAB2, GALE, GBE1, GCH1, GCLC, GCLM, GEN1, GFPT2, GFUS, GGCT, GINS2, GNL3L, GPI, GPSM1, GPSM2, GREB1, GSN, GSR, GTSE1, GYG2, H2BC9, HACL1, HAUS5, HEATR5A, HES6, HK1, HMMR, HNMT, HNRNPH1, HNRNPL, HOXB7, HOXC10, HPRT1, HSPB8, HYCC1, IDH1, IL6R, INAVA, INPP4B, IPO9, IQGAP3, IRF3, IRF6, IRF9, IRS2, JUP, KANK2, KCTD13, KCTD5, KIF2C, KLHL5, KNL1, KYAT3, LARP6, LATS2, LIFR, LIMA1, LIMK2, LMO7, LNX2, LPIN1, LPP, MAD2L1, MAF, MAML2, MANF, MAP1A, MAP1LC3B, MAP2K6, MAP3K8, MAPK13, MAPK8, MDM2, MELK, MIDN, MIS18A, MLLT11, MOB3C, MOV10, MTCL1, MTMR4, MVP, MYH9, NAB1, NAMPT, NCAPD2, NCAPG, NCF2, NDC80, NDE1, NEK2, NEK8, NFKBIE, NHLRC2, NR4A1, NSMCE4A, NUF2, NUP205, OPTN, OSBPL1A, PACSIN3, PAK6, PALMD, PARP14, PARP9, PBK, PDE7A, PEPD, PGD, PHACTR2, PHKA2, PHLDB2, PHYH, PIM1, PIMREG, PINK1, PLAAT4, PLEKHA6, PLK2, PLOD2, PLS1, PMM2, PNPLA2, POLE, POLE2, PPFIA3, PRKD1, PRLR, PSAT1, PSMA2, PSMG2, PSRC1, PTGR1, PTPA, PTPN21, PTTG1, QNG1, QTRT2, RACGAP1, RAD51AP1, RAD54B, RAP2A, RAPGEF2, RASSF3, RCAN3, RFWD3, RGS2, RGS3, RHNO1, RIBC2, RIPK4, RMI1, RMI2, RNASEH2A, RNF41, RRAS, RRM2, RTKN, S100A6, S100P, SACK1D, SAMD4A, SDC2, SDC4, SDCBP, SERTAD4, SESTD1, SFN, SGSM2, SH3BP4, SHCBP1, SHROOM2, SIRT2, SKAP2, SLC50A1, SNCAIP, SNRK, SOD2, SORBS1, SORD, SOX4, SPAG1, SPAG5, SPART, SPC24, SPDEF, SPHK1, SPIN4, SPSB1, SPTBN1, SRPX, STAT4, STIL, STX11, SYNM, SYNPO2, TACC3, TBC1D30, TBCD, TBX3, TCF19, TCF3, TEDC1, TEP1, TES, THOP1, THYN1, TK1, TKFC, TKT, TM7SF2, TMEM256, TMOD2, TMSB4X, TNFRSF21, TNIP1, TOMM34, TP53INP1, TPD52, TRAF4, TRAF5, TRIM3, TRIM38, TRIM45, TRIO, TRIP13, TROAP, TSEN54, TUBA4A, TUBB2A, TUFT1, TYMS, UBE2C, UBE2D4, UBE2S, UBE2T, UBL4A, UBQLN4, UCHL5, USP21, USP43, UVRAG, VAV3, VPS52, WASF1, WDR4, WDR54, WEE1, ZC3H12C, ZFAND5, ZFAND6, ZNF544, ZNF776, ZWINT, ZYG11A

Column: 13040_2024_357_MOESM3_ESM.xlsx-Supplementary_Table_6-Unnamed_18
Genes (201): ACSS2, ADK, ALDH9A1, ALDOC, AMOTL2, ANKRD36B, ARHGEF28, ASNS, ASPM, AUNIP, BRIP1, BTF3L4, BUB1B, C9orf152, CALCOCO1, CASP2, CASP6, CBX5, CC2D2A, CCDC14, CCDC85C, CCNB1, CCNB2, CCNE2, CDC25A, CDCA4, CDK1, CDK2, CDKN2C, CENPF, CEP43, CEP55, CKAP2, CMBL, CMC4, CPM, CRIP2, CTNNAL1, CTSL, DCLRE1C, DCTPP1, DDX11, DHFR, DLGAP5, DNA2, DTYMK, DUSP1, E2F8, EIF5A2, ELAVL1, EML2, EPN3, EPS8, ERBB4, ESPL1, ESR1, EVL, EXPH5, F8, FAM111B, FAM43A, FANCG, FANCL, FIGNL1, FKBP5, FRMD4A, FTL, GEN1, GGCT, GINS2, GKAP1, GLUD2, GPD1, GREB1, GSN, GTSE1, GYG2, H2BC9, HAUS5, HES6, HMMR, HNMT, HOXB7, HPRT1, HYCC1, INPP4B, IPO9, IQGAP3, IRF6, IRS2, KCTD13, KIF2C, KLHL5, KNL1, KYAT3, LATS2, MAD2L1, MANF, MAP1A, MAP1LC3B, MAP3K1, MAP3K8, MAPK13, MELK, MEOX2, MIDN, MIS18A, NAA25, NCAPD2, NCAPG, NDC80, NEK2, NFKBIE, NR4A1, NSMCE4A, NUF2, PALMD, PBK, PEPD, PHKA2, PHLDB2, PHLDB3, PHYH, PIM1, PIMREG, PLK2, PNPLA2, POLE, POLE2, PRLR, PSAT1, PSRC1, RAB17, RACGAP1, RAD51AP1, RAD54B, RALGPS2, RCAN3, RFWD3, RGS2, RIBC2, RIPK4, RMI1, RNASEH2A, RRM2, SAMD4A, SASH1, SERTAD4, SFI1, SGSM2, SH3BGRL2, SH3BP4, SHCBP1, SORBS1, SORD, SPAG5, SPART, SPC24, SPDEF, SPIN4, SRPX, SSX2IP, STIL, STX11, SYNPO2, TACC3, TBC1D30, TBCD, TCF19, TES, TESK1, THOP1, THYN1, TK1, TNFRSF21, TOMM34, TP53INP1, TPD52, TPM3, TRAF4, TRAF5, TRIM38, TRIM45, TRIM67, TRIM69, TRIP13, TROAP, TUBA4A, TUBB2A, TUFT1, TYMS, UBE2T, UBL3, UCHL5, UGP2, UTRN, VAV3, WDR4, WEE1, ZNF776, ZWINT
